Source: Rummagene, which extracts columns of genes from supplementary tables. Genes are given as human symbols even where the study used another organism, and not in the table's order.

Genes (186): VHL KIT FGFR2 TUBB3 CYP2A6 NTRK2 ASXL1 GSTP1 SMAD2 DPYD DNMT3A KEAP1 RET IDH1 CHEK2 HDAC9 CYP2C19 SGK1 PTEN CYP3A5 MLH1 LZTR1 BRCA2 STAT3 SMAD3 CDKN1B TP53 NF2 ALK RUNX1T1 THADA BARD1 MED12 RAF1 U2AF1 FANCI CD74 BRCA1 ERCC4 JAK1 PBRM1 MSH2 SMAD4 SETD2 UGT1A1 PPP2R2A NQO1 MTOR APC INPP4B SMARCB1 TERT BRIP1 DHFR SF3B1 ROS1 YAP1 TOP2A FAT1 GRIN2A FGFR3 TSC1 NTRK1 CDK6 MUTYH ARID1A MYC ERCC3 PMS2 RICTOR STK11 FBXW7 GSTT1 AKT3 ARID2 XRCC1 FLT4 TET2 ATR FANCC CBL ATRX FANCD2 CDKN2A RAD51D SDHC ATM PRKCI SRY RRM1 RHOA GATA4 CDH1 RNF43 CHEK1 CDA CDK4 PIK3R1 SDHD PTPN11 MECOM BTK SDC4 CDKN2B SDHA PDGFRB CDK12 NBN VEGFA KDM6A ERBB3 NFE2L2 RAD51 ERCC1 NF1 SOX2 PIK3CD MSH6 ESR1 STMN1 MLH3 CTNNB1 FANCA ERBB4 EPCAM DDR2 POLD1 PIK3CA NTRK3 CYP2B6 GSTM1 HGF AKT1 PDGFRA LRP1B SDHB GNAQ ARAF SLC34A2 TPMT PALB2 RHBDF2 FH GNAS EML4 POLE MGMT JAK2 BLM IDH2 PTPRD TOP1 ERCC2 BRAF MRE11 RAD51C RB1 EGFR AKT2 MET MTHFR EPHA3 AR HRAS FANCL CREBBP RAD51B NRAS NOTCH1 PTCH1 CYP3A4 SMARCA4 KRAS RAD54L FGFR1 WRN TYMS EP300 CDK8 CYP2D6 TSC2 MAP4K3 PMS1 STAG2 AXL TGFBR2
Column: CAM4-14-e71084-s008.xlsx-S1-Supplementary_Table_S1_Gene_Lists_for_the_14-Gene_and_196-Gene_NGS_Panels_and_AmoyDx_3-Gene_Assay

Genes (12): BRAF ROS1 NRAS RET EGFR PTEN KRAS AKT1 NF1 PIK3CA ALK MET
Column: CAM4-14-e71084-s008.xlsx-S1-Unnamed_1

Paper: PMC12304520
